Paper: PMC7720606
Gene lists read by software from the paper's tables and supplementary files (Rummagene). Names were converted to human gene symbols, whatever the organism studied; row order is not kept.

Column: 13045_2020_Article_998.nxml--Target_antigen
Caption: Currently, there are 19 CAR NK clinical trials available on ClinicalTrials.Gov website (Table **4**)  Current CAR NK clinical trials listed on ClinicalTrials.GovCD19NKG2D ligandsBCMAROBO1HER2CD33CD22MesothelinPSMACD19, CD22CD7MUC1
Genes (9): CD33 FOLH1 ROBO1 ERBB2 MUC1 CD19 TNFRSF17 CD22 CD7
